Paper: PMC13753672 (part 48 of 61)
Source: Rummagene, which extracts columns of genes from supplementary tables. Genes are given as human symbols even where the study used another organism, and not in the table's order.

Column: PTR-40-6154-s001.xlsx-Sheet1-Unnamed_160
Genes (1126): NUDT8, GUK1, NAGPA, RAB20, EPHX2, PLET1, BAG1, SLC33A2, DLK2, WDR81, TMEM86A, CD68, NQO1, PITPNM2, TNFRSF1B, SMIM12, SHMT1, SMCO4, SIVA1, WFDC3, LRWD1, SPHK1, RCC1, DHX8, MROH1, VMA12, CD300A, ORAI1, CTSD, RRM2, ALAS1, SAE1, AHSA1, MMP8, OAZ1, POLR1D, BOLA1, SLC35H1, ALDH2, TYMP, YBEY, UQCR10, CIAPIN1, TWNK, MRPL57, CPT1A, SPG7, ATP5MC1, GNPTG, GPAT3, LAPTM4B, GET3, MYBBP1A, TATDN2, NDUFA8, MRPL22, TINAGL1, AARS2, RPS11, CCDC85B, FXN, GSTA4, JAGN1, NUDT6, CHAF1B, NDUFB2, DNMT3L, TOMM40, ACADVL, WDR93, ADAMTS7, MRPL2, PROCR, UBE2T, CHD1L, SART3, EID2, ABCC1, EIF2B5, METRN, XDH, TESMIN, MAB21L3, HTRA2, TMEM121, SQOR, DNASE2, SNX8, FTH1, GSTA5, PINK1, GRN, NDUFS2, OTUB1, HMOX1, USP39, COX5A, TK1, GSS, SLC39A11, MMP13, MCM5, LARP6, FOSL1, SLC22A5, WRAP73, ADRM1, CHPF2, GADL1, DCTPP1, EIF5A, SPC24, POR, PPCS, RPL37A, MRPS16, NUBP1, WDR74, TPST2, PSMD4, EXOSC5, ELAC2, CISD1, RPS27, ATP6V0B, DDX41, MFSD1, GAA, UBE2O, WDR89, HSPH1, LIPA, FASTKD4, HSPBP1, RAB31, TMEM205, ATP6V1B2, SAC3D1, FKBP5, FBXO21, ELOF1, GPANK1, NOMO1, COMMD1, CNDP2, FLCN, NEURL2, EEF1AKMT4, MLYCD, POLR1E, FRAT2, NME6, SNRNP40, SLC19A1, MRPS34, FOXF2, RAB43, RAMP3, GTPBP3, SBK1, VWF, UQCC2, CUEDC2, PRG4, ATP5F1E, ABHD12, TSPAN5, PARK7, MFSD11, NOL6, PDXP, NME2, LRRC8D, HEXA, COA8, CDC6, LRRN4CL, SPTBN4, MTG1, RMI2, PDXK, VPS51, PARL, COX19, BLVRB, THBD, COMMD5, RNASEH2A, PRDX6, ARL2, RPL32, CDCA5, BCL2L15, PSCA, GCLC, RXRB, PIN1, GPR84, FAM50A, PSMD13, RHOBTB2, TUFM, PIK3R5, GET4, CD63, RPL35A, ACO2, BOD1, NDUFA2, EIF4A3, FGFBP1, MDH2, RND2, CHID1, RPL22L1, PLCB2, BATF3, IKBKG, MTFR1L, MPV17L2, HSPE1, OMA1, TBCD, GRHL2, RPS27L, CCT7, PSMG3, PSAP, NME3, HSD17B8, VGF, ROGDI, TMEM238, ZNHIT2, RPL36, MCM6, CLPB, PTP4A3, NUP85, GSTA1, SPSB2, DPH2, TMEM119, AUNIP, BCAR3, SCO2, NDUFB9, MGAT4B, PLEKHO1, MPC2, CDC34, ABCF2, MRPL20, DHRS13, COA3, SYN1, RBM38, PITPNC1, ENDOG, SRGAP1, RPUSD3, GSDME, SUMO3, NEU1, TBC1D2, LIF, FBXO2, DUSP3, OLFM1, CNPY2, CBR3, ITGB7, GUSB, NDUFA10, PDCD2, RNF157, SLC38A7, NT5DC2, DOLK, GSTO1, EXOSC2, MCRS1, MSANTD3, MMP10, NPM3, EIF3B, GRWD1, HMGCL, ATOX1, WDR5, PCBD2, FDX2, FNIP2, RETSAT, PRPF19, ZC3HC1, CEBPB, TRIM63, PSMC4, DHPS, GDNF, DUSP9, RAB37, RAP1GAP, CMC2, TMEM132A, DDX39A, NEURL3, TMEM14C, CHCHD4, EXTL3, PLPP2, FRMD8, XPC, TARBP2, HSDL1, SLC61A1, ECH1, CENPM, CCDC22, NTMT1, PARVB, ZSWIM7, TMEM42, NDUFV1, ADGRB2, REEP6, NYX, SPR, NLE1, MYL6B, DYRK3, GPRC5A, PARS2, HYAL2, ABHD4, RFLNB, LETM1, DTX4, GPX4, DDIT4, AEN, APRT, PRPF31, SPNS1, UFSP1, ACSBG1, VNN1, H2AZ1, SLC11A1, MRPS24, MED29, MRPS28, RPS21, FOXRED1, SNRNP25, PEPD, FEM1A, CSTB, DOHH, CTSA, MRPL38, UPP1, RPS5, PANX1, SGPL1, THEM6, NHP2, NIP7, TSEN34, GPAA1, ORM2, ORAI2, SLC8B1, LMNB2, RDH13, POLR2E, HINT1, UBA52, SLC25A33, GSR, TBL3, GCLM, TBC1D17, MPEG1, NELFE, PSMB4, ACAA2, EEF1B2, GPN2, MUS81, SMDT1, RPS3, FAM174C, RPL19, AVPI1, ARFGAP2, SAA2, LRRC14B, MRPS23, RBBP4, TSKU, THBS2, CCDC124, PPP1R14B, ABI3, NOLC1, VPS8, NXT1, LRRC4B, TIMMDC1, EEF1G, SPG21, DUSP28, TXNRD3, LAMTOR4, PSMB3, FUCA1, FBXL15, CYFIP2, ALS2, COQ7, ENTPD5, CTSB, MREG, CSRNP1, IL17RC, NDUFS8, LIPT2, LCMT2, HIP1, TIMM22, HLF, NDUFAF6, HAGH, SLC43A2, UQCC5, SERP2, SLC10A3, MRPL16, PSMC5, TMEM101, TWIST2, SMYD3, TSPAN11, CFAP298, GRTP1, MUL1, ALYREF, ALG3, FEN1, NDUFB1, MIEN1, INO80B, MRGPRE, EMILIN2, H4C9, RPS6KA1, TUT1, PSMB10, NR1D1, PHOSPHO1, ATIC, LGR6, FGD3, UPK3BL1, NUDT14, C1QBP, USP5, SLC22A23, GNS, CLBA1, P2RY2, IMP3, MFSD12, AMDHD2, RBM15B, SOD1, SAYSD1, EEPD1, CSF1R, LRP4, BDKRB1, THOC5, PIGV, RPS16, PRMT1, TBCB, CENPS, TXNRD1, COX14, ST6GALNAC4, LRRC24, BUD23, COPRS, TMEM202, EEIG1, ALDH9A1, ADI1, RPLP2, RITA1, SERPINE1, TPGS1, RHOV, DCTD, DDX54, EPHX1, CDK2AP2, METTL13, MYO16, SEMA4A, L3MBTL2, DNAAF2, SAP30L, PSMA5, EPB41, UQCRFS1, FGF21, SAA1, ATAD3A, GEMIN4, HYOU1, SLC16A11, RPLP1, UQCRQ, ACKR2, PDE1B, ELFN1, AQP5, PRTG, POLR2H, DNAJC12, TRAPPC2L, ACADL, UCP2, COX7A2L, USH1C, SLC16A5, GLUL, ALKBH7, STUB1, CHMP1A, RRP12, HSPB8, PEX6, H4C8, POLR1A, CBR1, FAM53A, PGPEP1, PUS1, GART, ITGB2, NOP2, PRR7, CHCHD2, COQ6, RPA1, CHTF18, MARS1, RRP9, SDHAF1, TOMM40L, SH3TC1, SLC37A2, PSMG4, SOD2, ZC3H10, PLBD2, MINDY1, SSTR5, RAB34, GPATCH3, MRI1, KLHDC4, BDKRB2, PHETA1, ALDH3A1, WIPI2, ATP5ME, COMTD1, PPA1, UNC45A, SORD, TMEM147, IGFBP4, RPS13, PFDN6, PTGIR, NOA1, GGA2, UROD, WDR25, POLR1C, WDR55, NOP10, ALDH16A1, CCR7, PYCR3, RTN4IP1, TYW1, RPL7L1, DMKN, TNFRSF12A, ZXDA, NOS2, AGRP, SGF29, SLC15A4, NPHS1, HMGCS2, GLRX5, SCARB1, VAT1, EIF3G, OIT3, RNASEK, BBLN, CHAF1A, UAP1L1, PARP1, GIPC2, HEXB, GSTO2, IBA57, C4B, HMGA1, PSMB6, UBE2G2, TMEM203, NAGLU, RCC1L, IL33R, SHKBP1, TMEM256, RPL39, SLC39A4, POP7, NECTIN1, MAOA, U2AF2, CDH24, SH2B2, CLN8, TMEM179, CTDP1, ST6GAL1, BOP1, POLR1B, AHCY, ZFPM1, ADPRH, ALPL, TAF6L, UQCRC1, SLC1A2, QRSL1, SLC16A10, AARSD1, ABCC2, CTSL, TXNL4A, KRT16, INTS5, DGCR6, SEPHS2, PLB1, TALDO1, EIF1AD, PES1, LTBP1, RPS19BP1, TOMM20, DNPH1, ATP6V1F, FAM180A, FTL, MON1A, TBKBP1, CCDC86, CD72, ALOXE3, NCKIPSD, SLC25A5, TXNRD2, JRK, PDF, CRY1, FKBP4, EIF6, ISYNA1, NOP9, SLCO4A1, BRME1, MARCHF10, MRPS18A, HGH1, CNPY3, ABHD8, RPL13A, DDRGK1, COMMD4, MRTO4, GRPEL1, NUP93, ID3, GSTA2, NRN1, NR2C2AP, IFI30, CLPP, GTF3C5, GFER, DTYMK, EPPK1, B3GALT6, CALR3, MYDGF, ARHGEF10L, SLC5A6, CCL8, IL1A, MRM3, CADM4, GSTA3, GNPDA1, DRAP1, TRADD, PEX16, M1AP, AMFR, BRI3, SLC48A1, HPDL, USE1, CTSZ, LAMP1, PEX11A, TRMO, IER3, CCDC107, GEMIN5, GTF2H4, GPS1, SLC16A13, SSNA1, ATP1A1, ANKRD9, H2AJ, MMP3, NUBP2, ISCU, MRPS12, RPS14, EIF1, RPLP0, YRDC, HMBS, VPS25, MEAK7, KANSL2, NKAIN1, GCH1, RPS6KL1, MRPS7, PLIN4, CD300LB, NFATC2IP, ADH5, MOCS1, DEPDC7, RFC5, SLPI, ATP6AP1, FMC1, PLAUR, ACOX2, RBM19, POLR2F, RPS20, GDPD1, NRXN2, DRC9, GALK2, MED22, ANGPTL4, LRRC73, MRPL10, CCNE1, INSYN1, AOC1, EIF3D, BRF2, TMEM120A, SRP14, VPS37B, ARMC6, TSFM, NOL9, MSMP, LTBP3, PWP2, MCM2, TFAP4, COPS9, DPP7, SMOX, PPARG, DDX28, TIMELESS, FAIM2, RPL9, KHK, NOP16, ASIC1, NUDT1, NDUFC1, SMG5, PITPNM1, PHLDA1, IL12RB1, RETREG2, ASGR1, SYN2, SLC35B2, EFTUD2, F8A1, KLHL21, PPM1G, VPS11, RPA2, ADCK5, CRACR2A, OXLD1, PTGS1, CD93, PTPRN, POP5, MRPL45, CCDC51, CFAP77, GRK6, TMED1, SLC43A3, SNF8, RHOD, ALAD, SDC1, CD320, ETHE1, SERGEF, RACK1, MAN2B1, HAUS4, PHF5A, ATP6V0E2, TMEM158, USP20, TEX2, LEMD2, RBKS, CCT3, SLC15A3, CYC1, GCN1, NPLOC4, RUVBL2, RELT, CARD14, PSMB5, TIMM50, CREG1, TNFRSF21, DBP, EXOSC4, RPN1, AAR2, MPI, RAN, NADK, ADORA2B, COASY, ADPRS, ABCC4, ATF6B, MCRIP2, SLC35E4, MCM3, DDX56, MCAT, RDM1, GABARAPL2, VPS33A, OGDHL, CYB5A, RPS7, COMMD2, PLIN2, CTSW, PRICKLE4, MRPL58, DCTN3, SDHB, CAMP, HOOK2, MRPL34, AP2A1, CHPF, OTUD3, GFOD2, NUDT9, MOAP1, MARK1, EIF3F, DHRS7B, FAM221B, PTGES2, PGD, TEDC2, AVEN, DNAAF5, LIPE, FDXR, PHB1, RANGAP1, MICU1, GSTP1, KLK6, CLCN7, ECSIT, ADCK1, TOR2A, ADSS1, DPH3, DUSP12, TLCD2, NDUFS3, PNPLA2, POLRMT, BDH2, WDR18, TMEM143, RNASE1, NDUFA7, PSMD2, RNASEH2C, AIP, NELFCD, SLC25A10, MAD2L2, MMD, PRDX1, WDR73, MCM7, RPL8, PTGDS, IFRD2, HOMER3, SLC20A1, PTTG1IP, GADD45GIP1, CYP2U1, GFI1B, ESD, SEC61B, SUDS3, DGAT2, TIMM13, MAMDC2, OGDH, DPEP1, MRPL53, SLC35E3, MRPL12, ANAPC7, PITHD1, HP, MKNK2, VPS18, CDCA7, CDPF1, TOB2, ID1, KRT17, RIOX1, LCN2, NSMCE1, RPS29, MRPL52, DUSP4, GPC1, AP2S1, NCBP1, SRM, COA7, PDK4, SNTA1, GPR137B, TUBA4A, DUSP2, PTRH1, SHQ1, TRMT61A, UGT1A8, MTHFD1, FANCE, VAC14, STRA6, INTS11, UCK1, CDC45, CDT1, POLD1, RHEBL1, TOM1, ZNF394, CYP26B1, MAPKAPK2, FBXO6, PRMT7, RPS19, SF3B5, FCSK, POLR2L, SWSAP1, SLC40A1, SLC35B1, MRPS26, TIMM10, RNH1, ROMO1, HSPBAP1, UBC, SQSTM1, CMSS1, SNRPB, PSMA7, SIRAL1, GSTM1, ETFB, CSRNP2, TGM2, PPP1R3E, THOP1, MED18, ATP8B3, ZNRD2, NOC2L, MRPS6, TMEM160, NME1, ATP5MC3, GNGT2, RPL18, UMPS, MOCS3, TIMP4, PDCD2L, THOC6, BAX, DHRS3, TNS4, CIB1, CAD, PSMC2, GLMP, OSER1, REX1BD, ABCB6, ADA, MECR, PMM1, SMIM7, MIGA2, WDR46, TOMM22, SRXN1, RAB5IF, GABARAPL1, PEBP1, DHX37, MRPS18B, PXMP2, FGFR1, SLC20A2, BYSL, RNF183, CRELD2, ALG1, ATG101, PSMB7, SNRPD2, ODC1, IL4R, OBSCN, SLC25A20, MAP2K2, DYNLL2, PCDHA9, ITPRIPL2, MOCOS, AQP3, CTU1, PTGES, PRKAR1B, ZMYND19, DRG1, PAFAH2, GLA, RENBP, MCM10, SLC66A1, NDUFS7, RPP14, ACOT1, BORCS5, ITPA, UQCRH, HDHD3, GTF3A, MED28, PRKRIP1, KRT8, DEDD2, PMF1, MRPL44

Column: PTR-40-6154-s001.xlsx-Sheet1-Unnamed_161
Genes (2471): PROB1, ZNF260, DCN, ZC3H15, MUC2, STRN, DCLRE1C, EIF5B, MT-ATP8, ZC3H11A, PSD4, NCKAP5, PLAT, HMGB1, CMC4, EPC2, ARHGAP20, LENG8, CWF19L2, EQTN, NEXN, ERP27, HPF1, PHKB, ZBTB16, CCNA2, OXCT1, GREM2, ADD2, IFT88, ACTA1, TMEM161B, GUF1, APPBP2, POLK, ALDH1L2, TCEAL9, HCCS, PUS10, HGF, NOX4, ZFX, PLXNA2, TMEM106B, HAS2, FKBP3, SLC25A40, MFAP4, KRCC1, DSEL, JRKL, CRBN, SUSD1, CSDC2, PAPOLA, PRR33, CDH17, SECISBP2L, FANCL, FRK, TAF13, RAB8B, PBDC1, F5, PEX3, HDX, PHLDB2, CREB5, HDGFL3, PPL, GGH, PDE3B, CEP170, LPCAT2, UBR5, DOCK7, EID3, GRIA1, TBC1D31, RHOBTB3, OTUD6B, CNGA2, RSU1, PNLDC1, PVRIG, UNC13C, ALPK1, SPTBN1, LY96, HPS3, ARHGAP33, TAB2, UBXN2A, KCNN3, XRCC4, LEKR1, KAT6B, RSBN1, ALCAM, SPATA1, TGFBR3L, TNFAIP6, KPNA4, CCDC112, PIBF1, ATP11C, EIF2AK2, ZNHIT6, H2BC9, JADE1, MAP2K6, KLF7, KMT2E, PIKFYVE, CSE1L, PLK2, ERCC6, CNOT7, AMN1, SPIB, BBS5, EXOC5, SHCBP1, NAA15, EFR3A, TUT7, TCEA1, MRPL1, NABP1, LGI4, CUL5, ABI1, NCAPG, BDNF, CCDC82, CFAP43, RBM4B, LCLAT1, DIPK1A, MFSD2B, SPON1, CDKL2, GRPR, CDADC1, ZBTB6, CSF2, SCFD1, MTX3, ACSL3, MSMO1, DUSP8, PPIG, NUDCD1, IK, NPM1, TRIM59, ARL5B, TTC33, AMOT, OGT, DACT1, NDUFAF4, TMEM132B, SMC5, EFCAB7, NIPAL1, GIGYF2, REL, PPP2R3C, CAST, PAK1, MAGOHB, TUT4, CLOCK, SENP8, SMC6, UBD, SLC38A9, MIER3, CDC73, ACADM, TMX1, PAIP1, DNAL1, TBC1D12, IMPACT, DGKA, HSPA4L, FAM76B, CSPP1, LIMS1, OGA, RPGR, HERC3, ARID3B, G2E3, KDM7A, SEC23A, APPL1, TRIM43B, MSRB3, PLAU, CCDC18, WRN, RESF1, CORO2B, ATL2, RICTOR, GOLIM4, ZYG11B, NF1, SRPK2, CLMP, ORC4, GFRA1, UBR1, GLT8D1, RAB27B, OVGP1, COL5A3, C3AR1, C2CD5, SBNO1, MTF2, NEMF, SCN2A, MRPL47, MMP9, GPCPD1, PLA2G4B, KLF6, FBXO5, NR3C2, CAPZA1, NEGR1, NFAT5, CCDC169, SPIN4, DYNC2I1, GIN1, NPFF, ERCC6L, EYA1, SEPTIN7, SENP7, VMA21, SPTBN2, FAM133B, ZKSCAN2, LCA5, MR1, SLTM, ZFAND1, TOP2A, ARID4B, ELOC, PPFIBP1, USP15, SETD2, RBM20, USP32, PCDH19, OSTC, ZDHHC21, TET1, KNL1, ABCE1, TCEAL8, TRMT13, IKZF2, IREB2, USP34, SLC30A4, RNF19A, N4BP2, C1D, ABLIM1, CBX5, AHCTF1, TEX9, THEM4, PDE7A, NOL8, RYBP, MOB4, ZMYM4, VLDLR, PARG, KCNIP4, RBBP9, EXOSC9, KIF16B, PRKD3, KMT2C, PHIP, KIF3A, CLCN3, SPAG1, ANKRD26, KRT15, IQCB1, KAT2B, ARRDC4, RAB11A, PCM1, ETFRF1, IL1RN, PCDHGA2, GPRASP1, GNPNAT1, KIF20B, FAR1, CCL11, PTBP2, FAM199X, PLAG1, SMC1A, ESCO1, PIPOX, ZMYM1, ABHD17B, ZC2HC1A, DYNC1I2, LANCL3, SSC5D, INPP1, TPMT, SNX13, SLC36A4, TMEM184C, SLC25A32, PUM2, ECPAS, EFR3B, ACAP2, EPHB6, GPC3, THOC2, NUDT12, CD247, TRIM2, EIF2S1, NCK1, TDRD3, GOLGA4, ASPM, COL4A5, SRSF11, GAB3, MIER1, DARS1, CD2AP, ADAM22, FBXL22, DNAJA1, COMP, FMOD, FAM228B, MYO9A, ATP11B, NEDD1, BET1, METAP2, ZBTB11, PRUNE2, SHLD3, MEIS2, ASF1A, PAPPA2, SNRNP48, DENND2D, ZCCHC7, ZNF148, CNTLN, AFF4, APOL6, SUZ12, MTREX, PTS, PRRG1, ITGA1, C1GALT1C1, SFRP2, ZFP14, ADAMTS1, TAF7, CPEB1, SNX32, DST, GOLGA1, EREG, ARCN1, AHR, ZSCAN26, TLK2, SAPCD1, FAM169A, CSPG5, CCDC186, PLEKHA4, PDE5A, CKAP2L, PCF11, PGGT1B, CASP4, GOLGB1, TTF1, ATAD2, PPP1R3C, CCDC125, TMEM87A, DIAPH3, PWWP3B, NAB1, EML6, EML5, ZFPM2, CNTF, NBEA, SLC17A9, SAP25, BBS4, HNRNPH2, NR3C1, CHEK1, TRPM7, LIN9, IGIP, NDRG1, MID2, RECK, TMEM191C, NIBAN1, EED, USP53, CHUK, TRIM68, TUBGCP5, MT-ND1, EBF2, FHL1, SGCE, PTPN2, YES1, SOCS4, TRMT11, SPC25, MTHFD2L, REV3L, HNRNPH1, ARHGAP21, ASPN, TLR3, ABCA5, ATP1B2, SETBP1, CCNL1, PIK3R1, ABCG2, TRO, UBXN2B, LATS1, FAM162A, ASAH2, TAF1D, STAG1, SGO1, CEP112, PIK3C2A, SPACA6, ZFP62, MBIP, UGP2, FUBP1, CNOT6L, PRSS27, HERC6, STAG2, CD46, SH3KBP1, TMEM168, MAP4K5, MBNL2, ZFC3H1, MTMR6, LIN28B, ATXN3, RSL1D1, TTC14, ECHDC1, PHC3, ATP2B4, PUS3, TMEM167A, ETV1, MGAM, RLIM, SYDE2, PAQR8, CDON, KDM4C, CCL17, ABHD18, NIN, LMBRD2, ADCY5, ARL4D, ODR4, RCOR3, MT-ND6, KBTBD3, PTGER4, BMPR1A, CATIP, NEB, FNBP1L, MTERF3, BCLAF3, HMGN5, CPAP, SKIL, UBN2, TJP1, PALS1, KLHL11, MMUT, SCYL2, CXXC4, CP, RAD54B, TBX15, TIMP3, PPIP5K2, FPGT, ENPP1, HYLS1, FIGNL1, ZMYM2, TCEA3, KLHL28, HYCC2, RASA2, RLF, DENND4A, MKI67, CXCL10, ZKSCAN3, RPE, CCDC39, MEGF9, USP37, GLI1, TRDMT1, MIB1, KLRG2, PLOD2, ZNG1A, IGF1, TAF9B, PMS1, CYP27B1, BRWD1, DENND1B, LRGUK, ZRANB2, PEX13, DRC8, HNRNPDL, ZBTB26, CAMK2D, TRPS1, NHS, ERCC6L2, CEACAM1, SESN3, GPR17, FBN1, YAE1, RAD50, RINL, HMGCS1, MBTD1, ESCO2, CCNL2, MAML2, FBXL3, TNRC6A, PCDHB16, LGALS4, EVI5, CLN3, AMT, MEGF6, NACA, RSF1, MBNL3, PNPLA8, UVSSA, GABPA, ATRX, TUBB2B, SNAP23, ADAM32, SYCP1, DACH2, CYP11B1, MYO1B, GNAQ, DLC1, DHRS9, MBD5, ARID2, SCLT1, PIK3CA, CASK, COXFA4L2, NPAT, BNIP3L, TAF1, RBM39, TRAPPC2, MSANTD4, PTN, MYLK3, BBIP1, POLR1F, COL5A1, XPO4, MYSM1, PRSS23, CASP12, FAM227A, PRKG2, PLEKHH2, ZBTB1, SYNM, SRSF10, CSGALNACT1, SNAPC5, HNRNPR, ABCB7, SUMO2, TRAPPC13, ZZZ3, PLK4, DCUN1D1, LRRCC1, RND3, PPP1CB, FAM13C, MSANTD1, WSB1, MSH3, RBM5, ERICH3, RPF2, CCNE2, COL8A1, PCDHGA4, RANBP2, DNAAF3, RBBP6, PRELID2, PRPS2, DMAC2L, HOOK3, GCC2, CCN2, TENM4, IL6, CREB3L1, ANKRD44, ZBTB10, TBXA2R, FBXO11, LRP6, GPC4, CDKL5, GGT7, CFP, LYPLA1, NKIRAS1, ANO1, H1-4, MIS18BP1, MAP4K3, CCPG1, IDS, CSNK1G3, NUCLEOLIN, KIF5C, CRK, BUB1, ARSJ, ZGRF1, SNAPC1, CCDC77, CDC37L1, ANAPC10, UBA6, SYNE1, PRR14L, PHF20L1, RSPH10B, CLIP1, NIPBL, PTAR1, MOSPD1, CEP83, ACTR6, MANEA, PCGF5, PCDHGA11, SLF2, APC, HMMR, P4HA3, FNIP1, FXYD3, MYL9, TRPV1, SETX, NSUN3, VPS13C, ECSCR, CATSPER2, ADAMTS16, RASSF4, RGS11, SOCS2, DDX10, PRPF39, PDE1C, AP5M1, RELCH, IFIT1, PTBP3, TSPAN2, ANKRD1, STX16, RNF6, CCDC148, RB1, PRKAA1, COQ10B, NR6A1, LFNG, TSPYL4, CASP14, SMCHD1, LAMP2, ALOX5AP, CCNC, SMARCA5, QSER1, NSRP1, MTSS1, OMD, ARFGEF1, RAB30, SRP19, RAB5A, CENPC, ORMDL1, NECTIN3, CFAP251, EDEM3, OLA1, STEEP1, HSPA12A, DBF4, FAM229B, ACSL4, CAV2, RNF32, ARL15, NMT2, ZC3H14, ZBTB20, STX17, USP47, TMEM263, MSL2, FNDC1, GNPDA2, RPRD1A, MET, MFAP3L, PCNP, USP1, ATXN1, PRPF40A, CHPT1, ADAMTSL2, SYNPO2, HLTF, RARS2, MAN1A2, ESYT3, ASAH1, MFAP5, RADX, ENAH, LRRC39, CDKN3, RNF141, AMMECR1, ONECUT2, GARIN1A, GPR68, MTUS1, ABCB11, CEP57, NBN, NCOA7, NID2, DNAJC1, SDCCAG8, CCDC17, MFSD8, SLC39A10, WDR44, MEX3C, SLC8A1, IFIT3, ATAD2B, MICU3, JARID2, TSPAN32, CCDC66, AGBL3, PRKCA, CCL20, NPAS3, NEK7, THSD7A, DZIP3, KRAS, ITCH, EPHA4, HNRNPA3, CBR4, VBP1, OSMR, SLU7, ARHGAP18, DENND11, CETN3, ALG11, KIF14, CHRM4, TBCE, NXF3, KIF4A, SMC2, JAG1, AFAP1L2, CHM, GRAMD1C, POSTN, TRA2B, CCDC50, TMEM236, TBC1D15, FUNDC1, CPD, VCAM1, CDC40, HAUS6, PCYT1B, PRDM9, CNOT1, ADAM33, MBNL1, ALMS1, ATM, TBX6, CPNE3, SPARCL1, RANBP6, PYROXD1, ADAM10, PCDHGB1, WTAP, TCF12, AGTPBP1, NUCB2, MAP9, FAM151B, LIMS2, ITGA11, GNAI3, ALG10B, SHPRH, ZFP2, NLRP2, GSAP, SEPTIN11, NEK1, WNK3, PBRM1, CFAP97, PIEZO2, TPM4, SUMO1, CUL3, PAFAH1B1, SPRY1, RPGRIP1L, SH3RF3, TAGLN, SLC5A3, DLD, PPP4R3B, RUFY2, SPRED3, BTAF1, CAVIN2, PLA2G4C, PAPSS2, QKI, TNPO1, IFTAP, TLK1, AZI2, NAT2, ZMYM6, TASOR2, BBS10, DPEP2, IWS1, FILIP1L, TRPM6, PRXL2C, BNC1, SREK1IP1, CEP152, YPEL4, PDCD4, IFT81, DENND4C, HAUS1, RNPC3, GNA14, SLC9A9, CWC27, ROCK1, SYN3, CCNT2, MAF, PPID, PRKAG3, GARIN1B, PARP14, DEPDC1, MERTK, GATA3, TATDN1, PPM1E, GBP3, DNAJC3, AXDND1, ASPA, TBX18, GMFB, MAPK8, GNG2, TFRC, OSR2, DHX9, BPTF, XK, PIWIL2, PGAP1, CREBRF, MLLT3, DMXL1, RBM7, DENND10, RUNX2, PARP9, EBF1, DDX50, FGF7, RNF138, RGS5, SLMAP, ATP13A3, FAM107A, MARCHF7, FERMT2, VPS35, CUBN, VIRMA, AP4E1, LCOR, UBE2G1, BIRC2, BLZF1, SYNE2, DDX3X, IFT80, OSBPL8, NAA30, SRSF1, MT-ND5, KRIT1, PCLAF, OSBP2, MIGA1, BRIP1, DHX36, NNAT, NMD3, SNX2, UBA3, TRIQK, RIC1, POLR3F, TMEM44, ZDHHC20, SYNC, ANGPT1, LRP2BP, CASP1, GOLPH3L, FAM8A1, TRIM9, FBXO48, UTP14C, CETN2, IKZF5, ACBD5, AP3S1, NEIL3, ANG, PPIL4, RBM6, GLP2R, ATXN7, SP3, MAP3K15, ITGBL1, ANKHD1, FAM161A, TSSK4, GAS2, LNPK, LRRC17, FHL2, COX7B, MAP2, TPPP3, SHROOM4, PLAC1, CD274, SLC12A2, NREP, NMI, TANK, ROR1, CNOT2, CLVS1, KLF12, SFXN2, MYEF2, PRKAB2, TSGA10, ITSN2, EOGT, MIOS, FZD5, MX1, SAMTOR, SDHAF3, PRIMPOL, WDR38, CFAP36, ELMOD2, BRCA2, MSS51, CALD1, TRIM6, SUCO, BZW1, CFDP1, PRPF38B, PRRX1, ELAVL2, LIPG, PIANP, WWP1, NOL7, SPOCK2, FLT3LG, TMF1, TERF1, PPP1R3B, ANLN, HAUS3, TLR7, ARID4A, TPR, POLR3G, HSD11B1, HAUS2, PLXNB3, LMO7, XPR1, ARHGAP31, RNF144B, ODF2L, ANKIB1, CHD1, CLASP2, STARD4, PCDHGC5, GNL3, CELF2, CDC14B, EIF4A2, ARMCX5, RGS20, WBP4, YOD1, NKTR, SMOC2, SUB1, FLRT3, CABYR, RNF13, TDP2, ZC3H6, NFIA, IL18, FCHO2, UIMC1, SPAG9, MX2, PKNOX2, MTMR1, TRAPPC8, SEC62, ACP3, TEX30, TNFRSF18, PAPPA, NPM2, CREBZF, UBR3, NPPB, NADK2, PPP3CA, RAB11FIP2, EGF, MTIF2, RC3H1, BDP1, STK17B, DYNLT3, ACOT11, BCAP29, EEIG2, ROCK2, BRCA1, TMEM184A, RAD17, GDPD3, SLC35A3, CTSO, H2BC6, PPP4R2, IQANK1, DRP2, OGN, CNEP1R1, CHMP5, PROKR1, PCDH18, FOSB, STXBP4, OFD1, BCL11B, VPS50, HERC1, TGS1, FRA10AC1, UPF2, DOCK11, FOS, FZD3, METTL4, LIN7C, RNF2, CLMN, ZC3H12B, NPR3, TRA2A, GTPBP4, SLC5A9, SOCS6, GCFC2, CEP162, SP100, ACBD3, SRRM2, EIF5, NBEAL1, DPM1, SPP1, DMXL2, NPAS4, NAALAD2, CSDE1, RMDN2, CYP2S1, CCP110, COPS2, PDLIM5, ANXA1, NHSL1, YTHDC1, COL11A1, SUCLA2, ARNT2, MBTPS2, SLC1A3, EIF2A, ADAMTS9, SKA2, PROX2, FAM13A, RASAL2, USP33, RRM2B, BBX, MYNN, NCOR1, SUGCT, PDCL, TBL1XR1, RAB2B, CYRIB, TANC2, WNK1, CKAP2, LRCH2, ATAD5, ARHGAP26, GNG12, SMG1, AGPS, GAS2L3, TNKS2, ALDH6A1, PKIA, TIPARP, JAM2, GCNT4, AGER, LAMB3, SAMD9L, BAZ1A, ARHGEF6, ALKBH8, TAF1A, BBOF1, FNDC3B, SLC4A7, DNAJC2, ARGLU1, ADRA2A, CENPQ, TBK1, ABCG4, SORBS2, NCOA2, FANCB, AKT3, TG, CCDC25, SLC25A27, UGT1A1, DDX46, CHRD, KIN, N4BP2L2, LCORL, RPS6KA5, UBE3A, WDR26, BLM, HSPA13, CCDC191, FMNL2, BNC2, CFAP100, CEP70, ANKRD35, R3HCC1L, TMSB4X, FKBP1B, CARF, CCNH, TRAPPC6B, SLC5A8, ARMCX3, CKLF, CPED1, RIF1, TCF7L1, ATL3, COLEC12, GLMN, RAMAC, KCTD9, ERGIC2, ATP7A, EHBP1, IFITM1, PWWP2A, HYKK, FBXO30, PDZD8, SAMD12, PREX2, NFIB, CCSER2, PNMA1, VAMP4, COL12A1, ZC4H2, RNF207, PHEX, MIA3, VCL, MTO1, THRB, PRKDC, RPS6KA3, CAMK1D, INTS6L, IL1RAP, PNPT1, ZCCHC10, FAM114A1, ZBTB18, LNPEP, VGLL3, NUP160, SLF1, DTNA, ELL2, AFTPH, GGPS1, IFT74, UQCRB, TRPM3, SLC7A3, SCAPER, CHIC1, YIPF6, SERPINC1, MLH3, LPAR4, BMI1, UNC13B, PSMC6, KLHL7, MACF1, NAMPT, LRRC4C, LRRK2, KIF27, PDCD10, B3GNT6, DMTF1, AKAP11, SDC2, SLX4IP, NPNT, CACYBP, KDM5A, TXNIP, DGKH, EPS15, RGS2, GDI2, PLEKHN1, INO80D, WAC, STRN3, COL4A4, GIPC3, TRPV2, DCP2, USF3, PRSS22, SORBS1, RBM25, ZFR, CCAR1, SPATA6, PAN3, REP15, NAA16, RBMX, MT-ATP6, OTUD4, TOP2B, SMC4, RBMS3, ZHX1, CENPK, COL6A5, IRS1, CEP57L1, MITD1, RPF1, KATNAL2, TAX1BP1, CFAP69, CEP295, ASXL2, SWT1, ERAP1, AASDHPPT, CDO1, ARHGAP12, CIBAR1, GFPT1, MMGT1, STX1B, FAM135B, MAP3K2, EPM2AIP1, IDI1, PURA, GLCE, P2RY6, RSRP1, HCFC2, RBM26, MED14, MT-ND2, DNTTIP2, CYLD, IFT25, ANKRD16, LYST, GABRE, SSB, PLEK, LARP4B, SEMA6D, RB1CC1, COG5, ZNF445, NFYB, NRIP1, PJA2, SNAPC3, KIF18A, CCDC88A, SH3TC2, CCDC171, H2BC4, EIF2S2, PTPN12, HNRNPH3, MAN2A1, MAGT1, MYO5A, GABBR1, ATP6V1G2, APLN, CDC27, USP45, MBLAC2, ARHGAP29, GTF3C3, MEDAG, PABIR2, PDS5B, UFSP2, GPR75, DCAF17, CDC50A, GBGT1, HACE1, SLC35A5, SNRPB2, KBTBD7, RIGI, HIPK3, CEP128, YIPF5, DNAJC13, AJM1, RNF170, DIPK2A, KCNAB1, TENT2, REXO2, MSI2, MED7, ANKRD37, DDIAS, PAPOLG, PLCB1, CCDC71L, MKLN1, BMPR2, SNX10, PDS5A, SLC18A2, CENPE, CCDC122, PHTF2, PRKCG, ZIK1, CALML4, TRIP11, CDC14A, FXR1, ATF2, DOCK4, ETAA1, MTRF1L, SS18, RSRC2, TNKS, MALT1, MPHOSPH8, PPWD1, PDE2A, LOX, LRRIQ3, TMEM123, PICALM, ZBED6, WASHC4, MT-ND4L, SULT1A1, EEF1AKMT2, ADAMTS12, GPC6, LRBA, PDZD2, IDI2, KATNBL1, BCL2, TBC1D23, TRIM33, PKN2, KIF5A, CPEB2, KIF11, ANP32A, ZDHHC13, WDR72, RAPGEF6, PRP4K, ORC3, SEMA6A, PAXBP1, IL15RA, PELI1, LCAT, TTBK2, RP2, ARHGEF9, ARB2A, LRRC70, GPER1, ENOX1, CAPZA2, GPR63, PAPOLB, ZFP37, SOHLH2, COL20A1, DEK, EIF5A2, XPA, RBBP8, SACM1L, OAZ3, TMED7, TMEM170B, HOXD3, TCEAL1, PHF19, NUS1, IKBIP, EBF3, MEST, STARD6, TTC3, EIF3A, STXBP3, KIF15, CREB1, ARSK, PLEKHA1, MBD4, HAS1, SLC25A36, RO60, CAPS2, GALNT7, POLQ, RAPH1, SSR3, SLC35B3, PSIP1, TRMU, PNRC2, RIOK2, PTX3, ERI2, PLSCR2, TNNI3, BAZ2B, MED13, POU2F1, BRAF, FER, ZFP57, TRIP4, CAPNS2, ITGAV, WDR43, PLCXD2, AKAP7, CDC42BPA, GPR85, AP1S3, SH3BGRL, HACD4, CERT1, FAM13B, CEP85L, ANKRD49, SNX16, RFC1, MTERF2, TINCR, TOM1L1, SYNCRIP, NOP58, OPN1SW, PLS3, ARL13B, BPNT2, KMT5B, FAM111A, METTL14, NEMP2, COL28A1, TM6SF1, SMIM40, PLCB4, MGA, NSD1, DDI2, ERO1A, CELF5, SLC24A5, IMPG2, UBAP1L, MIX23, CNOT6, MOSMO, RBM41, PDP1, CFLAR, XAF1, CCDC80, SUSD2, TET2, NSUN6, SULT6B1, HMGN3, HID1, PPP6R3, SLC35G2, FYTTD1, BTBD8, PI15, CKS2, ARL6IP6, LCA5L, CEP192, SNAI2, SASS6, SELENOT, SMARCA2, YTHDF3, TYW5, SLC12A5, E2F5, ATP2C1, HSF2, SREK1, IZUMO4, RFX3, ARMC2, HDAC2, RTL5, ARL5A, VPS13A, TMX4, SSBP1, BNIP3, ZAN, HECA, SLK, ITIH2, SNX14, RBMS1, CSTF3, MRPL50, ARMCX1, RERG, TRNT1, TIGD2, CTDSPL2, ABI3BP, MYCBP2, PLXNA4, SEC63, DPY19L4, ZFHX4, CCN4, PNN, XPNPEP2, SAXO2, TCF4, MITF, ARRDC3, TNRC6B, KPNA3, AHNAK, SMARCAD1, ACTA2, TLR1, LRRC55, CLIP4, BCLAF1, DNAJC21, DZANK1, CCDC14, THUMPD3, OSBPL9, PCMTD1, STIL, CAB39, FAM204A, TLR6, AKNAD1, EGR2, TBC1D19, XIAP, NUSAP1, TRIM13, SLC30A7, KLF8, DNAJC28, REEP1, HIPK4, H2BC18, UPF3B, ARHGAP32, SAMD4A, KIF23, PPP1R12A, FGF2, FST, LPAR6, SLC4A4, HOXD4, LZTFL1, ACTR2, THAP2, FGFR1OP2, NCKAP1, TSC22D2, IRAG1, GNG3, TMEM87B, ZCCHC18, TAF9, SAMD5, KBTBD8, HERC4, SNED1, CDKN1B, ENY2, CCDC174, CENPF, JMJD1C, ARL14EP, CERS4, ADAM9, FANCM, UBE2B, ABCA9, KIRREL3, CREM, TNR, FAT4, SKIC3, MRPS18C, CEP55, ECT2, ZFAND6, CKAP5, ARMCX4, ODAD1, SOX11, CNTRL, CALM2, LGALSL, TFPI, MPDZ, VPS13B, FNDC3A, RWDD3, CHD2, RAB39B, GPBP1, YY2, RMI1, GPR149, HOMER1, ZFYVE16, DGKI, PYROXD2, ZC3H7A, CSNK1G1, SACS, ZDHHC17, PAK3, TPX2, GPR162, CC2D2A, ITGB1, SC5D, MIMS1, IFIT2, ISM1, PSD3, USP9X, STXBP5, RFX7, RPS6KB1, PEG3, CCDC34, UBE2W, S100A7A, KRR1, GPRASP3, CEPT1, EPB41L2, ZBTB37, USP16, EIF3E, FNBP4, SCAF11, MYCBP, VPS37A, EFNB2, CGGBP1, SHROOM3, ADGRE5, DDX60, CLDN19, ESYT2, LRCH1, TMEM45A, LRR1, CERS6, CCNG1, TTLL7, TNMD, TUG1, CLK1, SAXO4, KIF21A, ATR, SOS2, RBM43, SVEP1, MTMR7, GEM, PKD2, ADGRG6, GMPS, PIGA, CALU, VEPH1, TIMM21, RUNX1T1, PNISR, VEGFD, RABGAP1L, NAE1, KTN1, C1GALT1, LIG4, SLC66A3, TEAD1, CEP350, MAGI3, ACER3, HNRNPU, INTS2, SLC16A4, SERINC1, KDM1B, POLA1, MEGF11, DRAM2, MOB1B, CD34, GTF2H2, HIF1A, HTRA4, DYNLT2B, ABRACL, ASCC3, IPO7, TM6SF2, CHD6, SEC16B, ESF1, NEK10, PPP4R3A, RASA1, UPRT, LCTL, OSGEPL1, TBC1D8B, UGCG, SDCBP, TMOD3, PARPBP, JAK2, NXT2, TTLL3, APOOL, DNAJB4, DNHD1, KLHL24, YTHDC2, FLRT2, ZKSCAN1, NKAPD1, CPEB4, SARNP, SGCD, GLT8D2, BRWD3, DAAM1, ATP2B1, HECTD1, MIPOL1, RGS8, HECTD2, SOS1, EML4, RAB40B, SEPTIN2, FAM20A, NGLY1, CBX3, PPEF1, WNT2B, PSME4, SYAP1, SMIM10L1, TSPAN12, GBP4, HRH2, CELF3, SMARCA1, KANTR, CHML, CAPRIN2, PTK2B, ZEB1, AKAP12, TNFAIP8, SIKE1, CCDC90B, ZRANB1, ANK2, CMPK2, OAS2, SLC2A13, VEZT, OSR1, SLC25A46, RNFT1, CDH11, PGBD1, GPR135, PITPNM3, SLC15A2, CWC22, CHD9, PDZK1IP1, OSGIN2, TXLNG, ZXDB, NDRG4, BRCC3, PPM1K, CUL1, ARHGAP5, GJB5, CYP39A1, ZNF431, SEMA3C, UBE2V2, ATAD1, CEP290, MDM4, ZMAT1, NMRK1, LRIF1, CAV1, CARNMT1, MAPK12, COX20, KLF3, FMR1, IGF2, GBP7, TGFBR1, TAB3, CCDC141, RMND5A, NCAM1, LPP, KLHL15, ZEB2, ZBTB33, CAMSAP2, MOB1A, UBE2Q2, TMX3, PILRA, RSAD2, PCMTD2, ERBIN, SLC25A24, SYNJ2BP, THPO, ARL6, NAALADL1, HOXA2, HNRNPM, MTCP1, CUL4B, RDX, LIFR, KIDINS220, CD80, LUC7L3, ANKRD12, RNASEL, HTATSF1, EEA1, RBM27, GRIN3A, DCLK1, FEM1C, AGO3, CPSF6, TPP2, TOP1, VCPIP1, ELOVL6, ISLR, CAPN6, RABEP1, RNF146, SMIM15, GPR173, ABCA4, TOGARAM1, WDR47, USP24, THBS1, FOXN2, CACNA2D1, MYOM1, LDB3, LNX1, ULK2, TMEM68, NAA50, ZCCHC9, PIAS1, TRIP12, TMTC2, PAX8, CACNB2, KDM6A, TARS3, SFMBT2, DUSP5, MYLK, GEN1, MASTL, CAPN7, GKAP1, MEIOB, AFAP1L1, TUBB3, ACVR2A, CAAP1, RSBN1L, GXYLT1, RNASE10, ITGB3BP, TMEM255A, PHF14, KIF5B, USP18, TSLP, ICE2, EFCAB3, SERPINB8, FBXW7, ANXA8, COL3A1, TTC39B, ATXN7L1, ADAMTS5, PGM2L1, NUDT4, COL5A2, WT1, WAPL, MAP1B, LRRC58, PANK3, ACADSB, RNGTT, SEMA4G, KRT19, ZBTB38, ETNK1, TCP11X2, PTPN4, MRPL42, H1-3, F8, KLHDC8B, SYNE4, BTF3L4, SCOC, SPATA9, TLR4, AKAP5, MZT1, TMEM245, RNF217, CTBS, PDE1A, BOD1L1, SIGLEC1, MORC3, GK5, CHMP1B, DOK2, LUC7L2, CIP2A, SMC3, RTP4, RORA, CEBPG, RNF139, TTN, APOD, RC3H2, GREM1, STAM, SEPTIN10, PIF1, RAP2C, CFAP210, BMAL1, ABI2, SHOC2, ATG4A, TRIM23, GJA5, NUP210L, SENP6, EPRS1, EFCAB8, GPRIN3, ZSCAN30, GORAB, ACTG2, IL13RA1, DHX15, XRN1, SPTY2D1, PHYHIPL, RAP1A, MARCKS, CHORDC1, B2M, TLE2, MINDY2, P4HA1, UCHL3, RBM48, MCTS1, GSTT1, UBXN7, PLAA, SUV39H2, TTYH1, CRIM1, ADAMTS6, ADGRF4, HSP90AA1, DDR2, SCN7A, CRIP1, XKR6, ZNF318, DNAI4, AVL9, DZIP1, SP4, SCRN1, GGT6, CCDC47, SCAI, ADGRL2, TENT5A, GLIPR1, TRAF3IP3, U2SURP, IFI44, CDH13, KCNRG, PDE8B, NAPB, SRSF3, GPATCH11, KIZ, NTRK3, RBM34, NCAPG2, BIRC6, LYSMD3, SPCS3, TMEM126B, THOC1, DCHS2, ZDHHC2, PHF6, UGGT2, PDIK1L, TLCD3B, DOP1A, INTS8, GK, ADCY1, B3GAT2, H4C14, SV2A, MYBL1, MOSPD2, NR2F2, TM9SF3, GOPC, CASD1, BRIX1, FAR2, PRC1, MASP2, GRK4, GULP1, VCAN, CNTD1, TOPORS, ATG10, AKAP9, SHLD2, VPS4B, KDM3A, DYNC2H1, SLFN5, SPTSSA, TAOK1, ANKRD17, TMED5, ADHFE1, H3C14, FAM135A, FBLN5, ARHGAP42, MECOM, CCDC15, MPHOSPH10, CDHR1, CDC7, ZC3H12C, FSBP, TMEM67, ZBTB41, BMAL2, NDC80, RTTN, OCRL, H2BC8, ZMYM5, ATP7B, LDLRAD4, FAS, EMC2, ZKSCAN8, MTRF1, MATR3, DNM1L, FKBP14, CATSPERD, TASOR, IGSF6, NRBP2, PYGM, MTM1, KANSL1L, PLSCR4, XPO1, EMSY, CDKN2AIP, ARFIP1, SPOPL, DUSP15, IFT57, ECM2, UTRN, ESR2, CBLN3, PRKN, SPATS1, CSGALNACT2, OXR1, ZNF292, NRG1, HSP90B1, PDK1, KIF21B, MED21, VPS41, SIRT1, CHMP4C, CNGB1, GTF2A1, TDRKH, LARP4, SANBR, TBC1D32, PPP2R3A, RASGRP3, WFDC12, DSE, CALHM5, PTEN, CCDC138, IL18BP, FXYD1, MEF2A, GPR137C, TARDBP, DDX52, NHSL2, EGR1, ULBP1, SRSF5, TRIM43, AP3M1, SPDL1, ARHGEF15, DYRK2, DNAJB9, PHF3, USP25, FKTN, TMTC3, GHR, SPPL2A, MT-ND4, STK3, TMEM72, TDRD6, RNASE4, ALG6, SF3B1, VEGFC, BTBD7, TIA1, KLHL9, GGNBP2, STYX, YME1L1, TNC, HELLS, PURB, STX11, ASH1L, GNAL, RAB18, CEP135, RALGAPA1, LMOD1, GPR88, MPP7, NT5DC1, GBP6, DIAPH2, CALCRL, CCDC62, GLS, FAM156A, AP1S2, SORCS1, ARHGAP11A, PIGN, ARIH1, TRMT10C, LARP7, EDN1, VPS54, SNX5, SH3GLB1, MNS1, PLP1, DBT, HOXA3, FMN1, CEP95, CD109, CASP8AP2, TTK, CLK4, SOWAHC, UFL1, STON2, DNM3, ZUP1, SGTB, STEAP2, INTS6, RAB36, NUFIP2, INHBA, NRG4, CCL28, GLCCI1, ANKRD28
